Paper: PMC5527073
Gene lists read by software from the paper's tables and supplementary files (Rummagene). Names were converted to human gene symbols, whatever the organism studied; row order is not kept.

Column: 11481_2017_Article_9734.nxml--Unnamed_0
Caption: proteins; and neurofilament medium polypeptide (NEFM), a post-mitotic intermediate filament protein of neurons (Table **5**)  FC values obtained by RT PCR versus gene expression microarray for genes differentially expressed with rApoE treatmentPABPC1ALCAMYWHAETRIM48NEFM
Genes (5): ALCAM, NEFM, PABPC1, TRIM48, YWHAE
